Paper: PMC10877631
Source: Rummagene, which extracts columns of genes from supplementary tables. Genes are given as human symbols even where the study used another organism, and not in the table's order.

Column: main.nxml-Table_1-Gene
Genes (6): LRAT RDH10 RDH5 RGR RPE65 RRH
